Gene lists read by software from the paper's tables and supplementary files (Rummagene). Names were converted to human gene symbols, whatever the organism studied; row order is not kept.

Genes (6): RPS13, RPS15, RPS16, RPS17, RPS18, RPS19
Column: sc5c01260_si_001.pdf-0-S12

Paper: PMC12308879
